Paper: PMC9304690
Gene lists read by software from the paper's tables and supplementary files (Rummagene). Names were converted to human gene symbols, whatever the organism studied; row order is not kept.

Column: fphar-13-891889.nxml--Targets; DataSheet2.xlsx-Table_S5-Unnamed_1
Caption: and scoring value and its active pocket information, and calculation results are shown in **Table 1**  Related information of molecular docking models and molecular docking results of the top 20 targets with 22 active components of QJHTDMAPK14EGFRCDK2SRCCCNA2F2AKT1ESR1ARNOS3PGRGSK3BTGFBR2HSPA8HSP90AA1IGF1RPPARGMMP3PDE4DBRAF
Genes (20): AKT1, AR, BRAF, CCNA2, CDK2, EGFR, ESR1, F2, GSK3B, HSP90AA1, HSPA8, IGF1R, MAPK14, MMP3, NOS3, PDE4D, PGR, PPARG, SRC, TGFBR2

Column: DataSheet2.xlsx-Table_S2-Unnamed_1
Caption: Click here for additional data file
Genes (409): ABCB1, ABCG2, ABO, ACE, ACE2, ACHE, ACP3, ADA, ADAM17, ADH1B, ADH1C, ADH5, ADK, ADORA1, ADORA2A, ADORA2B, ADORA3, ADRA1D, ADRA2A, ADRA2B, ADRA2C, AGXT, AHCY, AKR1B1, AKR1C1, AKR1C2, AKR1C3, AKT1, AKT2, AKT3, ALAD, ALB, ALDH2, ALDOA, ALOX12, ALOX15, ALOX5, AMD1, AMY1A, AMY1B, AMY1C, AMY2A, ANG, ANXA5, APCS, APH1A, APH1B, APOA2, APP, APRT, AR, ARF1, ARHGAP1, ARSA, ATOX1, AZGP1, B3GAT1, BACE1, BAG1, BCAT2, BCHE, BCL2L1, BLVRB, BMP2, BMP7, BRAF, BST1, C1R, C1S, C8G, CA1, CA12, CA14, CA2, CA4, CA7, CA9, CASP3, CASP7, CBR1, CCL5, CCNA2, CCNT1, CDA, CDC42, CDK1, CDK2, CDK5, CDK5R1, CDK6, CDK7, CES1, CFB, CFD, CHEK1, CHIA, CHIT1, CHRM1, CHRM2, CLC, CLK1, CLPP, CMA1, CPB1, CRABP2, CRAT, CSNK1G2, CSNK2A1, CTNNA1, CTSB, CTSD, CTSG, CTSK, CTSS, CTSV, CYP19A1, CYP1B1, CYP2C8, CYP2C9, DAPK1, DCK, DDX6, DHFR, DHODH, DPEP1, DPP4, DRD1, DTYMK, DUSP6, EBP, EEA1, EGFR, ELANE, EPHA2, EPHB4, EPHX2, ESR1, ESRRG, F10, F2, F7, FABP3, FABP4, FABP5, FABP6, FABP7, FAP, FCAR, FDFT1, FDPS, FGF1, FGF2, FGFR1, FGFR2, FHIT, FKBP1A, FLT3, FNTA, FOLH1, FUCA1, FUCA2, GAA, GALE, GALK1, GANAB, GANC, GART, GATM, GBA1, GBA2, GC, GCDH, GLA, GLI1, GLO1, GLRA1, GLRA2, GPI, GRK6, GSK3B, GSR, GSTA1, GSTP1, GSTT2B, HADH, HAGH, HCK, HDAC8, HEXB, HK1, HMGCR, HNF4G, HPGDS, HPSE, HSD11B1, HSD11B2, HSD17B1, HSD17B11, HSD17B3, HSP90AA1, HSPA8, HTR2B, ICAM2, IGF1, IGF1R, IKBKB, IL2, IMPA1, IMPDH1, IMPDH2, INSR, ISG20, ITGAL, ITK, JAK2, JAK3, JUN, KDM4E, KDR, KIF11, KIF5B, KIT, KYAT1, LCK, LCN2, LDHB, LGALS2, LGALS3, LGALS4, LGALS7, LGALS7B, LGALS8, LGALS9, LPA, LSS, LTA4H, LTB4R, LTF, LYZ, MAN1B1, MAOB, MAPK1, MAPK10, MAPK14, MAPK8, MAPKAPK2, MDM2, ME2, MET, METAP1, METAP2, MGAM, MIF, MME, MMP12, MMP13, MMP2, MMP3, MMP7, MMP8, MMP9, MTAP, MTHFD1, NCS1, NCSTN, NEU2, NMNAT1, NMNAT3, NMUR2, NOS2, NOS3, NOX4, NPR3, NQO1, NQO2, NR1H2, NR1H4, NR1I3, NR3C2, NTRK2, NUDT9, OAT, OGA, OPRD1, OPRM1, OTC, PAH, PAK5, PAK6, PAPSS1, PARP1, PCK1, PCP4, PDE3B, PDE4B, PDE4D, PDE5A, PDHB, PDPK1, PGF, PGR, PIK3CG, PIM1, PKLR, PLA2G10, PLA2G1B, PLA2G2A, PLAU, PLEKHA4, PLG, PLK1, PNMT, PNP, PNPO, PPARA, PPARD, PPARG, PPCDC, PPIA, PPP5C, PRDX5, PRKACA, PRKCA, PSAP, PSEN1, PSEN2, PSENEN, PSPH, PTAFR, PTGDR, PTGER1, PTGER2, PTGER3, PTGER4, PTGFR, PTGIR, PTGS1, PTGS2, PTPA, PTPN1, PTPN11, PYGL, QPCT, RAB11A, RAB5A, RAC2, REG1A, REN, RHEB, RHOA, RIDA, RNASE2, RNASE3, RNASE4, RORA, RPS6KA3, RTN4R, RXRA, SEC14L2, SELE, SELP, SERPINA1, SHBG, SHMT1, SIGMAR1, SLC18A3, SLC22A6, SLC29A1, SLC5A1, SLC5A2, SLC5A4, SLC6A4, SNRPA, SOD2, SORD, SPARC, SRC, SRD5A1, SRD5A2, ST14, STAT3, STS, SULT2A1, SYK, TERT, TGFBR1, TGFBR2, TGM3, THRA, THRB, TNF, TNK2, TNNC1, TPI1, TPSB2, TRAPPC3, TREM1, TTK, TTPA, TTR, TYMP, TYMS, TYR, UCK2, UMPS, VEGFA, WAS, XDH, YARS1

Column: DataSheet2.xlsx-Table_S3-Unnamed_1
Caption: Click here for additional data file
Genes (1708): A2ML1, ABCA1, ABCA3, ABCB1, ABCB4, ABCC1, ABCC2, ABCC3, ABCC4, ABCC5, ABCC8, ABCG2, ABL1, ACAD9, ACADS, ACADVL, ACE, ACE2, ACHE, ACKR1, ACP1, ACP5, ACTA1, ACTA2, ACTB, ACTC1, ACVR1, ACVR2B, ACVRL1, ACY1, ADA, ADA2, ADAM12, ADAM17, ADAMTS13, ADAMTSL1, ADAR, ADCY10, ADCYAP1, ADIPOQ, ADM, ADORA1, ADORA2A, ADORA2B, ADRA2A, ADRB1, ADRB2, AFDN, AFF3, AFF4, AFP, AGER, AGO2, AGT, AGTR1, AGTR2, AHR, AIF1, AIFM1, AIMP2, AKAP12, AKR1B10, AKR1C1, AKT1, AKT2, ALAD, ALB, ALDH1A1, ALDH2, ALDH5A1, ALDOA, ALG9, ALK, ALOX5, ALOX5AP, ALPP, AMBP, AMFR, ANGPT1, ANGPT2, ANKK1, ANKRD26, ANPEP, ANXA1, ANXA2, ANXA5, AOC3, AOPEP, APAF1, APBB1, APC, APC2, APEX1, APOA1, APOB, APOE, APOH, APOL1, APP, APRT, AQP1, AQP2, AQP3, AQP4, AQP5, AQP9, AR, ARAF, AREG, ARG1, ARID1A, ARID1B, ASAH1, ASCC1, ASCL1, ASNS, ASS1, ASXL1, ATF3, ATG7, ATM, ATP11A, ATP12A, ATP1A3, ATP2A2, ATP4A, ATP7B, ATR, ATRX, AURKA, AUTS2, AVP, AVPR2, AXIN2, AXL, B2M, BAALC, BAD, BAG1, BAK1, BAP1, BARD1, BAX, BCHE, BCL10, BCL2, BCL2L1, BCL2L11, BCL6, BCOR, BCR, BDKRB2, BDNF, BECN1, BGLAP, BHLHE40, BIRC2, BIRC3, BIRC5, BLM, BLNK, BMI1, BMP2, BMP4, BMP6, BMP7, BMPR1A, BMPR2, BPI, BPIFA1, BPIFB1, BPTF, BRAF, BRCA1, BRCA2, BRD2, BRD4, BRIP1, BRS3, BSCL2, BSG, BTK, BTNL2, BUB1B, C11orf65, C1S, C3, C4A, C4B, C5, C5AR1, CA9, CACNA1A, CACNA1C, CACNA1S, CADM1, CALB2, CALCA, CALCRL, CALR, CAMP, CASK, CASP1, CASP10, CASP2, CASP3, CASP7, CASP8, CASP9, CASR, CAT, CAV1, CBFA2T3, CBL, CBS, CC2D2A, CCDC39, CCDC40, CCK, CCKBR, CCL11, CCL17, CCL18, CCL2, CCL20, CCL22, CCL3, CCL4, CCL5, CCN1, CCN2, CCN4, CCNA1, CCNA2, CCNB1, CCND1, CCND2, CCND3, CCNE1, CCNH, CCR1, CCR2, CCR3, CCR4, CCR5, CCR6, CCR7, CCR9, CD14, CD163, CD19, CD2, CD209, CD22, CD226, CD24, CD247, CD274, CD276, CD28, CD33, CD34, CD36, CD38, CD4, CD40, CD40LG, CD44, CD46, CD47, CD5, CD55, CD59, CD63, CD69, CD7, CD79A, CD80, CD81, CD82, CD86, CD8A, CD9, CDA, CDC25A, CDC25C, CDC42, CDCP1, CDH1, CDH13, CDH2, CDH5, CDK1, CDK12, CDK2, CDK4, CDK5, CDK6, CDK9, CDKL5, CDKN1A, CDKN1B, CDKN1C, CDKN2A, CDKN2B, CDKN2C, CDKN3, CDX2, CEACAM3, CEACAM5, CEACAM6, CEACAM7, CEBPA, CEBPB, CEP57, CEP72, CFAP300, CFB, CFH, CFHR1, CFHR3, CFHR5, CFI, CFLAR, CFTR, CHAT, CHEK1, CHEK2, CHGA, CHI3L1, CHIT1, CHKA, CHRM3, CHRNA1, CHRNA3, CHUK, CIITA, CISH, CITED2, CKB, CLDN4, CLDN5, CLEC12A, CLEC4M, CLEC7A, CLU, CNOT3, CNR1, COL18A1, COL1A1, COL1A2, COL2A1, COL3A1, COL4A1, COL4A3, COL4A5, COL5A1, COMT, COPA, COX4I2, CP, CPOX, CPT2, CR1, CR2, CRABP1, CREB1, CREBBP, CRH, CRKL, CRLF2, CRP, CSF1, CSF1R, CSF2, CSF2RA, CSF2RB, CSF3, CSF3R, CSPG4, CST3, CTCF, CTLA4, CTNNB1, CTNND1, CTRC, CTSB, CTSD, CTSG, CTSK, CTSL, CUL5, CUX1, CUX2, CX3CL1, CX3CR1, CXCL1, CXCL10, CXCL12, CXCL2, CXCL5, CXCL6, CXCL8, CXCL9, CXCR1, CXCR2, CXCR3, CXCR4, CXCR5, CXCR6, CYBA, CYBB, CYBC1, CYCS, CYP11A1, CYP17A1, CYP19A1, CYP1A1, CYP1A2, CYP1B1, CYP27A1, CYP2A13, CYP2A6, CYP2B6, CYP2C19, CYP2C9, CYP2D6, CYP2E1, CYP3A4, CYP3A5, CYSLTR1, DAAM2, DAPK1, DBH, DCK, DCN, DDIT3, DDR1, DDX3X, DDX41, DDX5, DEFB1, DEFB4A, DEK, DES, DGKE, DHCR7, DHFR, DIABLO, DICER1, DIPK1A, DKC1, DKK1, DKK3, DLGAP2, DLK1, DLL1, DMBT1, DMD, DNAAF1, DNAAF2, DNAAF5, DNAH11, DNAH7, DNAH8, DNAH9, DNAJC21, DNAJC30, DNAL1, DNASE1, DNM1, DNMT1, DNMT3A, DNMT3B, DNTT, DOCK8, DPAGT1, DPP4, DPP9, DPYD, DPYSL5, DRC4, DRD2, DROSHA, DSP, DUSP1, DYNC2H1, DYNC2I2, DZIP1L, E2F1, EBF3, ECE1, ECT2, EDN1, EDN3, EDNRA, EDNRB, EEF1A2, EFEMP2, EFL1, EGF, EGFR, EGR1, EHMT1, EIF2AK2, EIF2AK3, EIF2AK4, EIF4E, EIF4EBP1, ELANE, ELAVL4, ELMOD2, ELN, ELP1, ENG, ENO1, ENO2, ENPP2, EP300, EPAS1, EPCAM, EPHA2, EPHA3, EPHA4, EPHA7, EPHB2, EPHB4, EPHX1, EPHX2, EPO, EPOR, EPRS1, EPX, ERBB2, ERBB3, ERBB4, ERCC1, ERCC2, ERCC4, ERCC5, ERCC6, ERCC6L2, ERG, ERN1, ESM1, ESR1, ESR2, ETS1, ETS2, ETV6, EVC2, EWSR1, EXT2, EZH2, EZR, F10, F12, F13A1, F2, F2R, F2RL1, F2RL3, F3, F5, F7, F8, F9, FABP1, FABP3, FADD, FAH, FAM13A, FANCA, FANCC, FANCD2, FANCG, FARSA, FARSB, FAS, FASLG, FASN, FAT4, FBLN5, FBN1, FBXW7, FCGR1A, FCGR2A, FCGR2B, FCGR3A, FCGR3B, FCN3, FECH, FES, FGA, FGB, FGF1, FGF10, FGF2, FGF23, FGF7, FGF8, FGFR1, FGFR2, FGFR3, FGFR4, FHIT, FIP1L1, FLCN, FLG, FLI1, FLII, FLNA, FLNB, FLNC, FLT1, FLT3, FLT3LG, FLT4, FMR1, FN1, FOS, FOXA1, FOXA2, FOXF1, FOXM1, FOXO1, FOXO3, FOXP1, FOXP2, FOXP3, FPGS, FURIN, FUT4, G6PD, GAA, GADD45A, GAL, GAPDH, GAREM2, GAS1, GAST, GATA1, GATA2, GATA3, GATA4, GATA6, GBA1, GC, GCDH, GCG, GCLC, GDF15, GDNF, GFAP, GFI1, GGH, GGT1, GH1, GHR, GHRL, GJA1, GJB1, GJB2, GLA, GLI1, GLI2, GLI3, GLIS2, GLS, GLUL, GNAS, GNB1, GNRH1, GOT1, GP1BA, GPC3, GPRC5A, GPRC6A, GPT, GPX1, GPX3, GREM1, GRIN1, GRIN2B, GRP, GRPR, GSK3B, GSN, GSR, GSTA1, GSTM1, GSTM3, GSTP1, GSTT1, GUSB, GYPA, GZMB, H1-0, H2AC18, HABP2, HADHA, HADHB, HAMP, HAVCR1, HAVCR2, HAX1, HBA1, HBA2, HBB, HBEGF, HBG2, HCK, HCRT, HDAC1, HDAC2, HDAC3, HDAC4, HDAC8, HDAC9, HDGF, HERC2, HFE, HGF, HIF1A, HK2, HLA-A, HLA-B, HLA-C, HLA-DPA1, HLA-DPB1, HLA-DQA1, HLA-DQB1, HLA-DRB1, HLA-G, HMBS, HMGA2, HMGB1, HMGCL, HMGCR, HMOX1, HNF1B, HNMT, HNRNPA2B1, HNRNPH1, HOPX, HOXA5, HOXA7, HOXA9, HP, HPGD, HPRT1, HPS1, HPS6, HPX, HRAS, HRH2, HSD17B1, HSF1, HSP90AA1, HSPA1A, HSPA4, HSPA5, HSPA8, HSPB1, HSPD1, HSPG2, HTR2A, HTR3A, HYAL2, HYDIN, ICAM1, ICOS, ICOSLG, ID1, ID4, IDH1, IDH2, IDO1, IFI27, IFIH1, IFNA1, IFNA2, IFNAR1, IFNAR2, IFNB1, IFNG, IFNGR1, IFT140, IFT172, IFT80, IGF1, IGF1R, IGF2, IGFBP2, IGFBP3, IGFBP5, IGFBP7, IGH, IGHMBP2, IKBKB, IKBKG, IKZF1, IKZF3, IL10, IL11, IL12A, IL12B, IL12RB1, IL13, IL15, IL16, IL17A, IL17F, IL17RA, IL18, IL18BP, IL18R1, IL1A, IL1B, IL1R1, IL1RAPL2, IL1RN, IL2, IL21, IL22, IL23A, IL23R, IL24, IL2RA, IL2RB, IL3, IL33, IL33R, IL36RN, IL37, IL3RA, IL4, IL4R, IL5, IL6, IL6R, IL6ST, IL7, IL7R, IL9, ILK, ING1, INPP5E, INS, INSR, IQSEC2, IRAK1, IRAK3, IREB2, IRF1, IRF2BP2, IRF3, IRF4, IRF5, IRF7, IRF8, IRS1, ISG15, ITCH, ITGA2, ITGA2B, ITGA3, ITGA4, ITGA5, ITGAL, ITGAM, ITGAV, ITGAX, ITGB1, ITGB2, ITGB3, ITGB4, ITIH4, IVNS1ABP, JAG1, JAK1, JAK2, JAK3, JMJD1C, JUN, JUP, KAT5, KAT6A, KAT6B, KCNA2, KCNB1, KCNE2, KCNJ11, KCNJ5, KCNK3, KCNMA1, KCNN4, KCNQ2, KDM1A, KDM4C, KDM6A, KDR, KEAP1, KIAA0319L, KIAA0586, KIF1A, KIR3DL1, KIT, KITLG, KL, KLF2, KLF4, KLF6, KLRC1, KLRD1, KLRK1, KMT2A, KMT2C, KMT2D, KMT2E, KNG1, KRAS, KRT14, KRT18, KRT19, KRT20, KRT5, KRT7, KRT8, LACTB, LAMA2, LAMA3, LAMC2, LAMP2, LARS1, LBP, LBR, LCAT, LCK, LCN2, LDHA, LDLR, LEF1, LEP, LEPR, LGALS1, LGALS3, LIF, LIG4, LIPA, LIPC, LMNA, LMO2, LOX, LOXL2, LPA, LPAR1, LPIN1, LPL, LPP, LRP1B, LRP2, LRRC56, LTA, LTBP4, LTF, LYN, MAG, MAGEA4, MALT1, MAOA, MAP2K1, MAP2K2, MAP2K4, MAP3K8, MAPK1, MAPK10, MAPK14, MAPK3, MAPK8, MAPT, MARS1, MASP2, MAX, MB, MBL2, MBP, MCL1, MDM2, MECOM, MECP2, MED13L, MEF2C, MEFV, MEIS1, MEN1, MET, MFN1, MFN2, MGMT, MGP, MIF, MKI67, MLF1, MLH1, MLLT1, MMACHC, MME, MMP1, MMP10, MMP12, MMP13, MMP14, MMP2, MMP3, MMP7, MMP8, MMP9, MOG, MPL, MPO, MPV17, MPZ, MRC1, MRE11, MRTFA, MS4A1, MSH2, MSH6, MSLN, MSR1, MST1, MST1R, MT-ATP6, MT-CO1, MT-CO3, MT-CYB, MT-ND1, MT-ND2, MT-ND4, MT-ND5, MTAP, MTHFR, MTOR, MTR, MUC1, MUC16, MUC4, MUC5AC, MUC5B, MUC7, MUSK, MUTYH, MX1, MXRA5, MYB, MYC, MYCN, MYD88, MYH11, MYH6, MYH7, MYLK, MYO18B, MYOD1, NABP1, NAGLU, NAGS, NALCN, NAMPT, NANOG, NARS1, NAT2, NBAS, NBN, NCAM1, NCF1, NCF2, NCOA2, NCOA3, NCOR1, NCOR2, NCR1, NDRG1, NDUFS2, NDUFS4, NEB, NEK1, NEK8, NEK9, NES, NEU1, NF1, NF2, NFE2L2, NFIA, NFKB1, NFKB2, NFKBIA, NFKBIL1, NGF, NGFR, NHP2, NINJ1, NIPBL, NKX2-1, NKX2-5, NLRC4, NLRP1, NLRP3, NMB, NME1, NOD2, NOP10, NOS1, NOS2, NOS3, NOTCH1, NOTCH2, NOTCH3, NOVA1, NOX4, NPC1, NPC2, NPHS1, NPM1, NPPA, NPPB, NPRL2, NPY, NQO1, NR1H2, NR1I2, NR3C1, NR4A1, NR5A2, NRAS, NRG1, NRP1, NSD1, NSMCE3, NT5C2, NTF3, NTN1, NTRK1, NTRK2, NTRK3, NTS, NUCLEOLIN, NUDT15, NUMA1, NUP214, NUP98, OCA2, ODC1, OFD1, OGG1, OLR1, OPA1, OPRM1, ORM1, OSM, OSMR, OTC, OXT, P2RX7, P2RY12, PAK1, PALB2, PAPPA, PARN, PARP1, PAWR, PAX5, PBX1, PCLAF, PCNA, PDCD1, PDCD4, PDE4A, PDE4D, PDE5A, PDGFA, PDGFB, PDGFRA, PDGFRB, PDPN, PEBP1, PECAM1, PF4, PGF, PGR, PHF6, PI3, PICALM, PIGA, PIK3C2A, PIK3CA, PIK3CD, PIK3CG, PIK3R1, PKD1, PKD2, PKHD1, PKM, PLA2G10, PLA2G1B, PLA2G2A, PLA2G4A, PLA2G6, PLA2G7, PLAG1, PLAT, PLAU, PLAUR, PLCG2, PLEC, PLG, PLK1, PLOD1, PMAIP1, PML, PMP22, PMS2, POGZ, POLG, POLR1C, POMC, PON1, POSTN, POT1, POU5F1, PPARA, PPARG, PPARGC1A, PPBP, PPIG, PPOX, PPP2R1A, PPP2R2A, PPP3CA, PRAM1, PRAME, PRDM16, PRDX1, PRF1, PRKAA1, PRKAR1A, PRKCA, PRKCD, PRKCE, PRKCH, PRKCI, PRKCZ, PRKDC, PRKG1, PRKN, PRL, PROC, PROCR, PROM1, PRPS1, PRSS1, PRSS2, PRTN3, PSMB8, PSMB9, PTCH1, PTCH2, PTEN, PTGER2, PTGER4, PTGES, PTGIS, PTGS1, PTGS2, PTHLH, PTK2, PTK2B, PTPA, PTPN11, PTPN22, PTPN6, PTPRC, PTPRT, PTX3, PXN, PYGM, RAB11A, RAC1, RACK1, RAD21, RAD50, RAD51, RAD51C, RAF1, RAG1, RAG2, RAI1, RALGAPA1, RANBP2, RAPSN, RARA, RARB, RARS1, RASA1, RASSF1, RB1, RBM15, RBM5, RBP4, RECK, REG3A, RELA, REN, REST, RET, RETN, RETREG1, RHOA, RHOB, RIGI, RINT1, RIOX1, RIPK1, RIT1, RNASE3, ROBO1, ROCK1, ROS1, RPGR, RPL11, RPL5, RPN1, RPS14, RPS15A, RPS19, RPS26, RPS27A, RPS28, RPS6KB1, RPSA, RTEL1, RTN4, RTN4R, RUNX1, RUNX1T1, RUNX2, RUNX3, RXRA, RYR1, S100A1, S100A4, S100A8, S100A9, S100B, S1PR1, SAA1, SAA2, SAA4, SAMD9, SAMD9L, SAMHD1, SAT1, SBDS, SCARB1, SCARB2, SCGB1A1, SCGB3A2, SCN11A, SCN1A, SCN1B, SCN2A, SCN8A, SCN9A, SCNN1A, SCNN1B, SCNN1G, SCYL1, SDC1, SDHA, SDHB, SDHC, SDHD, SELE, SELL, SELP, SEMA3B, SEMA3F, SEMA4D, SEPTIN9, SERPINA1, SERPINA3, SERPINB1, SERPINB2, SERPINB3, SERPINB5, SERPINC1, SERPINE1, SERPINF1, SERPINF2, SERPING1, SERPINH1, SET, SETBP1, SETD2, SF3B1, SF3B2, SFTPA1, SFTPA2, SFTPB, SFTPC, SFTPD, SGK1, SGSH, SH2B3, SHC1, SHH, SIGLEC5, SIK1, SIRT1, SIRT3, SIX1, SKP2, SLC11A1, SLC13A3, SLC17A5, SLC19A1, SLC22A12, SLC22A4, SLC22A5, SLC25A13, SLC25A15, SLC26A1, SLC26A9, SLC29A1, SLC2A1, SLC2A9, SLC34A1, SLC4A1, SLC6A3, SLC6A4, SLC7A7, SLC9A3, SLPI, SMAD2, SMAD3, SMAD4, SMAD7, SMARCA2, SMARCA4, SMARCB1, SMARCE1, SMC1A, SMC3, SMN1, SMO, SMPD1, SNAI1, SNAI2, SNCA, SNRPN, SOCS1, SOCS3, SOD1, SOD2, SOD3, SON, SOS1, SOX17, SOX2, SOX4, SOX9, SP1, SPAAR, SPARC, SPI1, SPINK1, SPP1, SPRY2, SPTAN1, SQSTM1, SRC, SREBF1, SRF, SRP54, SRPK1, SRSF2, SST, SSTR2, STAG2, STAR, STARD3, STAT1, STAT2, STAT3, STAT4, STAT5A, STAT5B, STAT6, STIL, STIM1, STING1, STK11, STK36, STK4, STMN1, STN1, STRA6, STX1A, STXBP1, SUFU, SULT1A3, SUMO1, SUZ12, SYK, SYNGAP1, SYP, TAC1, TACR1, TAMM41, TANGO2, TAP1, TAP2, TAPBP, TBK1, TBL1XR1, TBX1, TBX4, TBX5, TCF20, TCF21, TCF3, TCF4, TCF7, TCIRG1, TCN2, TEK, TERF1, TERT, TET1, TET2, TF, TFAP2A, TFF1, TFF2, TFPI, TFPI2, TFRC, TG, TGFA, TGFB1, TGFB2, TGFB3, TGFBR1, TGFBR2, TGIF1, TGM2, TGM6, TH, THBD, THBS1, THPO, THY1, TICAM1, TIMP1, TIMP2, TIMP3, TINF2, TJP1, TKT, TLE1, TLR1, TLR2, TLR3, TLR4, TLR5, TLR7, TLR9, TMPRSS2, TNC, TNF, TNFAIP3, TNFAIP6, TNFRSF10A, TNFRSF10B, TNFRSF10D, TNFRSF11B, TNFRSF13B, TNFRSF1A, TNFRSF1B, TNFRSF9, TNFSF10, TNFSF11, TNFSF12, TNFSF13B, TNFSF4, TNIP1, TNNI3, TNNT2, TNXB, TOLLIP, TOP1, TOP2A, TP53, TP53BP2, TP63, TP73, TPMT, TPO, TRA, TRAF3, TRAF4, TRAF6, TRB, TRD, TREM1, TREM2, TREX1, TRG, TRIM21, TRIM28, TRIM8, TRIP13, TRPC6, TRPM3, TRPV1, TRPV4, TSC1, TSC2, TSLP, TSPAN7, TSPO, TTC12, TTC21B, TTC7A, TTN, TTR, TUBB, TUG1, TWIST1, TXN, TYK2, TYMP, TYMS, TYROBP, U2AF1, UBA1, UBA7, UCHL1, UCP2, UGT1A1, UMOD, UNC93B1, UROD, USF2, USP7, USP8, VAV1, VCAM1, VDAC1, VDR, VEGFA, VEGFC, VEGFD, VHL, VIM, VIP, VIPR1, VTN, VWF, WAS, WDR19, WDR35, WFS1, WIF1, WNK1, WNT2B, WNT3, WNT4, WNT5A, WRAP53, WRN, WT1, WWOX, WWP2, XBP1, XDH, XIAP, XPA, XPC, XPO1, XRCC1, XRCC2, XRCC3, XRCC4, XRCC5, XRCC6, YAP1, YARS1, YBX1, YWHAE, YY1, ZAP70, ZBTB16, ZEB1, ZEB2, ZIC2

Column: DataSheet2.xlsx-Table_S4-Unnamed_1
Caption: Click here for additional data file
Genes (176): ABCB1, ABCG2, ACE, ACE2, ACHE, ADA, ADAM17, ADORA1, ADORA2A, ADORA2B, ADRA2A, AKR1C1, AKT1, AKT2, ALAD, ALB, ALDH2, ALDOA, ALOX5, ANXA5, APP, APRT, AR, BAG1, BCHE, BCL2L1, BMP2, BMP7, BRAF, C1S, CA9, CASP3, CASP7, CCL5, CCNA2, CDA, CDC42, CDK1, CDK2, CDK5, CDK6, CFB, CHEK1, CHIT1, CTSB, CTSD, CTSG, CTSK, CYP19A1, CYP1B1, CYP2C9, DAPK1, DCK, DHFR, DPP4, EGFR, ELANE, EPHA2, EPHB4, EPHX2, ESR1, F10, F2, F7, FABP3, FGF1, FGF2, FGFR1, FGFR2, FHIT, FLT3, GAA, GBA1, GC, GCDH, GLA, GLI1, GSK3B, GSR, GSTA1, GSTP1, HCK, HDAC8, HMGCR, HSD17B1, HSP90AA1, HSPA8, IGF1, IGF1R, IKBKB, IL2, INSR, ITGAL, JAK2, JAK3, JUN, KDR, KIT, LCK, LCN2, LGALS3, LPA, LTF, MAPK1, MAPK10, MAPK14, MAPK8, MDM2, MET, MIF, MME, MMP12, MMP13, MMP2, MMP3, MMP7, MMP8, MMP9, MTAP, NOS2, NOS3, NOX4, NQO1, NR1H2, NTRK2, OPRM1, OTC, PARP1, PDE4D, PDE5A, PGF, PGR, PIK3CG, PLA2G10, PLA2G1B, PLA2G2A, PLAU, PLG, PLK1, PPARA, PPARG, PRKCA, PTGER2, PTGER4, PTGS1, PTGS2, PTPA, PTPN11, RAB11A, REN, RHOA, RNASE3, RTN4R, RXRA, SELE, SELP, SERPINA1, SLC29A1, SLC6A4, SOD2, SPARC, SRC, STAT3, SYK, TERT, TGFBR1, TGFBR2, TNF, TREM1, TTR, TYMP, TYMS, VEGFA, WAS, XDH, YARS1
